Paper: PMC6721953
Source: Rummagene, which extracts columns of genes from supplementary tables. Genes are given as human symbols even where the study used another organism, and not in the table's order.

Column: supp_RA118.006865_142182_1_supp_337259_ps0lxh.xlsx-Table_S1-Unnamed_5
Caption: Supporting Information
Genes (40): SAMHD1, ISG20, COL5A1, PML, EHD2, OAS2, SUSD2, ACSL1, RANGAP1, ARL6IP5, TRIM22, APOL2, FAS, MMP14, TAPBP, TAP2, IFIT2, BST2, CD74, HLA-A, RPS10, IFIT3, EIF2AK2, HYOU1, LAP3, SAMD9, OAT, IFI16, HLA-B, TAP1, DNAJB11, CEBPB, ISG15, B2M, SOD2, SLC39A14, EDIL3, NAMPT, MX2, GPC1

Column: supp_RA118.006865_142182_1_supp_337259_ps0lxh.xlsx-Table_S2-Unnamed_5
Caption: Supporting Information
Genes (186): NAMPT, NPM1, ECM1, EIF3A, VCX, LRP1, RPL24, MMP3, FKBP3, HSPB1, EIF3F, LAMA5, HDGF, IGFBP6, CNBP, PTK6, KHSRP, COX16, PDIA4, TXNDC5, CFB, EEF2, TYRP1, MXRA5, FAS, EIF2A, FLNC, KHDRBS1, IGFBP3, RALA, PSMA3, EFEMP1, FBN2, H2AC21, SRSF1, PGK1, CSRP1, ARCN1, G6PD, SEPTIN7, ETFB, SRSF3, LSM3, NHERF2, TGFB3, TMA7, TKT, RDX, GNB2, COL13A1, CAPZB, HNRNPC, HNRNPU, FLNA, C1S, NBL1, RPS13, GAGE12F, ADAM9, HNRNPA1, ARPC3, PDLIM5, CYCS, ARPC1B, ABCF1, P3H1, SLC34A3, DUT, CACYBP, MTAP, PCSK9, LAMB1, SYNC, ATP5F1B, CBX3, TPM1, CDC37, SRP14, HMCN1, DDX17, CCL8, H2AC25, NME2, HNRNPA3, HMGB1, DAZAP1, MSH5, ILF3, C9orf50, CALD1, SAFB, FBLN1, MIF, RPL35, PARK7, PFN1, KRT2, ARPC2, BAZ1A, GANAB, YWHAB, MMP1, RBMX, AP2M1, PKM, NPC2, CFL1, UBA1, HNRNPA2B1, EIF4A1, CDH2, SRPX, TNFAIP6, CCL2, EEF1B2, MMP13, CAPZA1, ENO1, FHL1, CKAP4, LCP1, ZNF207, H3C15, NID2, B2M, CSPG4, LIMA1, CRYGS, HTRA1, ALDOA, RPL13, EIF5A2, RPS28, C1R, SHROOM3, HNRNPL, HMGN2, COL4A2, HNRNPR, SF3A1, SLC38A10, SPTBN1, ILF2, MYH9, ACTN4, CCL7, TUBA1C, CPE, PPIF, AHNAK, HLA-C, GALNT5, HSP90AB1, ACTB, LDHB, IL6, YWHAQ, PCNP, FLNB, ADAM19, EEF1D, TMPRSS13, PDXK, ACTC1, SEC31A, DNAJB1, FUBP1, CTSL, JPT1, PDLIM1, MEGF6, MDH2, MBTPS1, EWSR1, LUM, EXT1, DCN, S100A6, TBCA, HSPA1A, NPTXR, MVP, PGM1, CAP1, EIF4G1, CXCL10

Column: supp_RA118.006865_142182_1_supp_337259_ps0lxh.xlsx-Table_S5-Unnamed_2
Caption: Supporting Information
Genes (99): CD83, WTAP, RPS27, DES, ELF3, RPS8, SAMD4A, RPL36A-HNRNPH2, NKX3-1, SLC43A2, IFNGR2, RPS24, PIM1, RPL6, SLC39A14, RPL27, SBNO2, RPS9, NFKBIA, C11orf96, RPL27A, MXRA8, NFKBIZ, EEF1A2, IRF1, ZC3HAV1, TNFAIP2, PTX3, NCOA7, CCL2, CXCL3, CXCL1, RPL38, SAA2, CCL7, RPL15, PKM, RPL13A, CFB, RPS12, RPL18A, NFKB1, CCL8, IL1B, ABTB2, DUSP5, RPS27A, CEBPD, ISG15, INHBA, RIPK2, RPL35A, RPL37, RPS6, TRAF1, EFNA1, RPS29, IL6, VIM, NOCT, IFIT3, RPS18, MMP13, RPL5, RPL36A, RPL18, RPL11, RPL4, RPLP1, FTH1, RPS23, H1-2, IFIT2, TNFAIP3, IRAK2, VCAM1, SAA2-SAA4, YBX3, CXCL2, TNIP1, LIF, RPL41, ZC3H12A, ICAM1, IER3, FTL, RPL32, GBP3, RGS3, TUBA4B, SAA1, TNFAIP6, RPL36, TPT1, RELB, RPL23A, ZNFX1, RPL14, RPL13
